Paper: PMC5951382
Source: Rummagene, which extracts columns of genes from supplementary tables. Genes are given as human symbols even where the study used another organism, and not in the table's order.

Column: v1.xml-Table_1-Unnamed_9
Genes (11): EGFR, FGFR1, FHIT, KRAS, LRP1B, MDM2, MYC, NKX2-1, PDE4D, PTPRD, TP63

Column: v1.xml-Table_2-Gene
Genes (22): ADAM29, AJUBA, CDKN2A, CREBBP, EP300, FAM135B, FAT1, FAT2, FBXW7, KDM6A, KMT2D, NFE2L2, NOTCH1, NOTCH3, PIK3CA, PTCH1, PTEN, RB1, TET2, TGFBR2, TP53, ZNF750

Column: v1.xml-Table_4-Signaling_pathway
Genes (21): AJUBA, ATG7, BRCA2, CCND1, CDK6, CDKN2A, CUL3, ERBB2, ERBB4, FGFR1, KEAP1, KRAS, MET, MTOR, NOTCH1, PIK3CA, PTEN, RB1, TP63, YAP1, ZNF750
